Paper: PMC4934031
Source: Rummagene, which extracts columns of genes from supplementary tables. Genes are given as human symbols even where the study used another organism, and not in the table's order.

Column: jcav07p1233.nxml--Targets
Caption: mainly interacts with target mRNA via the seed region of seven nucleotide sequences. Thus, mir-**1**  Mir-148a targeted genes and its function3'UTR-reporterassayCCKBRROCK1DNMT1SMAD2MMP7BCL-2HPIPMETUSP4CDC2BERBB3IGF-IRIRS1HOTAIRHLA-GMSK1CAND1WNT10BWNT1ITGA11ITGB8VAV2WASLBIMMIG6QKISKP1
Genes (21): BCL2L11 CAND1 CCKBR DNMT1 ERBB3 HLA-G IRS1 ITGA11 ITGB8 MET MMP7 QKI ROCK1 RPS6KA5 SKP1 SMAD2 USP4 VAV2 WASL WNT1 WNT10B
